Paper: PMC12165993
Source: Rummagene, which extracts columns of genes from supplementary tables. Genes are given as human symbols even where the study used another organism, and not in the table's order.

Column: 894_2025_Article_6410.nxml-Table_1-Gene_symbolb
Genes (19): ADK, CDK2, DCPS, F10, HCK, IMPA1, KRAS, LIG4, MAN1A2, MAP2K6, MMP1, MMP3, MTAP, NAMPT, PDE4B, PIK3CG, PIM1, PLA2G2A, SIRT3

Column: 894_2025_6410_MOESM1_ESM.pdf-0-H_F2_I_SERPINC1
Genes (45): ABL1, ABO, ACHE, ACVR2A, ALDH7A1, AMY2A, BACE1, CRABP2, DCK, DDR1, DHFR, DOT1L, EGFR, EPHA2, EPRS1, ESR1, F7, F9, FBP1, FDFT1, GART, GLO1, GMPR2, GUSB, HSD17B1, HSP90AA1, IMPA2, IMPDH1, JAK1, KLK4, MAN1B1, MAP2K1, NUDT5, PARP1, PARP12, PARP15, PLAU, PNP, PPARG, REN, RPS6KB1, SEC14L2, SERPINA7, TDG, TGFBR1

Column: 894_2025_6410_MOESM1_ESM.pdf-1-FDPS
Genes (19): AADAT, ALB, ALKBH2, AMY1A, AOC1, CD38, CRABP2, CSK, EPHX2, FOLH1, GALNT10, GRB2, HMGCR, MET, MMP13, NMT1, NR1H4, PFKFB3, PRTFDC1
